Paper: PMC2723137
Source: Rummagene, which extracts columns of genes from supplementary tables. Genes are given as human symbols even where the study used another organism, and not in the table's order.

Column: 1471-2164-10-311.nxml--Gene
Caption: of more than 2.5 fold in the cytoplasm in the presence of p30 (Table **4**)  Genes up-regulated in the cytoplasm in the presence of HTLV-I p30CCAR1CBX3HNRNPUBUB1CSADDPYDNRD1PTPRSPNO1WASMFAP3RABL2ARABL2BSSTR2CDC14BINCENPTEP1TRAM1NDRG3RPS4XTRIM26ATN1CNTNAP2KIF9LARP7RPUSD1SEMA4BSENP6SORBS3SPCS1TEX9UBE2E4PZNF493
Genes (32): BUB1, TRIM26, WAS, RPUSD1, ATN1, DPYD, SORBS3, CSAD, MFAP3, ZNF493, CNTNAP2, RABL2A, HNRNPU, SSTR2, RPS4X, TEP1, CBX3, SENP6, NRDC, SPCS1, RABL2B, TRAM1, PNO1, CCAR1, LARP7, KIF9, PTPRS, NDRG3, TEX9, CDC14B, SEMA4B, INCENP

Column: 1471-2164-10-311-S1.xls-Sheet1-Unnamed_2
Caption: 2.5 fold and were deemed to be down-regulated in the presence of p30 (Table **1**)  Additional file 1Supplemental table 1. Genes Downregulated >1.5 Fold in Total RNA in the presence of p30  Click here for file
Genes (636): ZNF665, CARD8, SMC1A, JADE1, EIF5A2, ALKBH1, IL6ST, SLC35E2B, SDCBP2, IL12RB2, ZNF649, TNFSF8, TBX21, UBXN2A, RSPH3, RIC1, RCHY1, BAZ2B, MFN1, SRGAP2, RAB3B, PPP2R5C, SOX12, KCTD12, ZNF331, ADAT1, DMXL1, PGM5, ITM2A, MEA1, USP35, RAP1GDS1, EML4, ZNF302, PEX13, WASL, CYB561A3, NFAT5, KCNC4, RAB5B, BMPR1A, CRNKL1, SPINK13, ZDHHC2, PTPRE, WDR17, POU3F1, RMDN2, ITGB1BP1, VPS13D, PABIR1, VPS39, FBXO32, FGF2, NPAS2, FKBP11, PROM2, TM9SF4, GAS7, OGDH, ZNF71, PUS10, EIF4G1, RSBN1L, TBC1D13, ZNF706, SEC61B, DPYD, ARHGAP15, OGG1, HERC6, POLD4, LY86, FGFBP3, B3GNT7, AFG2B, ATF2, BCL2, EXOSC2, DNAJC3, SAMD9L, ADGRB3, TTLL3, TPM1, MAST2, LARP1B, LRRC8A, NUP188, UBE2B, PSEN1, PRSS12, BSPRY, SERF2, PREX1, ZNF766, ZNF512B, NUDCD3, TPCN2, KRCC1, CWF19L2, BCL9, VPS13B, CEP76, NLGN1, ACAT1, ZNRF2, CTLA4, TST, MBD2, PCDH9, PTPRM, MAGI2, MSI2, ZNF567, GFM2, NDUFV3, HSF1, PDXK, ZNF483, FGFR3, MYH14, CD276, MEAK7, ALAS2, ACAP2, KDM7A, MEF2C, ELOVL7, MAP4, CELF2, CCL4L2, SULF1, WIPI1, MON1B, THAP10, CCN2, SLC22A14, FDX1, AKAP13, ITPR3, MRPS22, OGFOD2, HOXB9, SLC25A14, BCL2A1, ARIH2, SLC2A4RG, CDKN1C, RPL21, ISY1, PRUNE1, ARMCX2, YWHAZ, PHC2, CARS1, CFAP251, TEX15, CAVIN2, GSTM4, BPGM, RAB28, HNRNPU, DSP, MED1, POMP, NMNAT1, GEN1, GGT1, POLR2C, SMAD3, ATRX, NUP205, LRRC8C, ZBTB40, RGS7, IRF9, CD96, QSER1, PLCG1, NAGPA, COQ6, EPOR, PHLDA1, SLC36A4, SUMO1, LMO4, TMED4, TYSND1, SLC39A3, MAT2A, AQR, ZNF165, GNB1, SRA1, IFT52, BTBD9, SPOPL, MPHOSPH8, B3GAT3, MYO5B, ICE1, GPR161, SMARCE1, MAPDA, GNL3L, RANBP17, RABGGTA, NEK8, SLC46A1, HUS1, SH3BP5, NCOA3, CEP104, BCORL1, ZBTB43, ACOX1, FBF1, SUN2, HPGD, KHK, ZSCAN20, GK, QRSL1, PHF14, ZMYM5, CCNO, ARHGEF1, ZNF124, HS2ST1, CDCP2, TNRC6B, DIAPH3, LRSAM1, GLYR1, TNFRSF19, WASHC4, ZNF569, MECOM, GLRB, PRR7, CCNC, PTPN6, SHROOM3, GAL, MRE11, NFIA, POGK, ATP5PB, SAP18, MTUS2, SPTY2D1, CSRNP2, EPC1, DAZAP1, KIAA1549, STXBP5, NQO1, PIK3CD, INPP4B, SPN, SAMHD1, RCE1, ADD2, NR4A3, LARP4, DCP2, TMEM50B, ZSWIM5, FAF2, CTPS2, BLZF1, PAX3, A1CF, UHMK1, LIN7B, FASTK, TOX, CENPF, WDR72, LGR5, PBX1, RAP1A, ZNF583, EPHA4, DELE1, PRDX2, CHD4, DIO2, TNFSF10, CDC42, CYLD, BTNL9, LRPAP1, PPM1A, KMT2A, JAK3, RLN2, DUSP16, DGKE, SULT1C4, CENPI, ENTPD7, CHAC1, RNF141, GAP43, ANGPT2, ZKSCAN2, WIPF1, SCAF11, PEX14, ZNF385B, TOP1, DDX31, MFNG, MLLT10, HAMP, SMU1, SOWAHC, GBA1, BEX5, NAGK, DPCD, SORBS3, NRTN, ULK2, SREK1IP1, EXOC6, ATP6V0E1, NAV1, GLE1, KDELR3, PPP2R1B, KLHL27, CYP39A1, MSH3, STK17A, ATXN1, CENPN, F12, SEC14L1, TADA2A, BLTP2, PXK, RASA3, CBFA2T2, HERC4, PRKRIP1, TRIOBP, TK2, AP4M1, TRIM21, EMC3, PARD6B, ST6GALNAC4, DNAJC24, PYHIN1, GAD1, SGO1, CLCN3, FLII, SLC1A4, CDK20, APOLD1, TTLL1, DNAI3, GSTK1, AK2, SCYL2, FDPS, SDK2, IPO9, FAM20A, CD44, ZNF638, HACD2, AFAP1L1, ELK1, SLC24A3, ASPM, DDX59, PHKB, USP44, E2F1, ENOX2, SQOR, RAB36, HIPK1, TPPP, ZNF443, ZNF148, IFT57, SBK1, ILKAP, TRABD, RAB14, GTPBP8, ZFYVE19, HINT3, BMP2K, CDS2, CDC42BPA, DUSP3, ENO3, PPP3R1, ENC1, LRRC34, RASA2, ABAT, P4HB, ABHD5, LST1, PCDH10, DDX54, SLC39A7, NKX3-1, STRN, SAMD4A, PIGV, SPSB4, ZNF684, COPS7B, TTLL7, MAPT, MAP9, PCM1, PXN, RGS5, RPS20, BCAP29, CAP2, KRABD3, GOPC, NCOA5, NFKBIB, RBM19, STIMATE, LRRC8E, ARHGAP25, TRAF4, MTRF1, CLDN10, KCTD7, TRIM32, SLC67A2, OSBPL6, DENND2B, POLR1F, CCSER2, TRERF1, CARMIL1, ABHD2, SGSM3, WDR33, CEP70, BAG4, KRT222, CDK14, ATAD1, ZNF473, ISG20, MACF1, CASD1, NF1, TRIM2, DACH1, SPAG9, SLC6A8, KLF15, GALNT2, CIB4, PTGER3, ITGA4, RIMKLB, WDR89, PHOSPHO2, IFT56, RNFT2, TIGIT, TBC1D16, PDCD4, FIP1L1, GATD1, NOL7, DMTN, NSF, RAB30, CNTNAP2, DDIT4L, XCL2, CXCR6, NUP107, EFEMP1, CYP20A1, GMPPB, CYB561D1, NCAPH2, B4GALT5, THADA, SIK2, CDKL3, MAP4K2, GCA, TRAF3IP3, ATP11A, FANCB, DUSP10, SOX8, CHPT1, YIPF2, DZIP1L, PASK, INSM1, FZR1, MMAA, SHKBP1, SNURF, GIMAP1, DMAP1, SLC12A6, ZNF202, INPP5A, APH1A, TRNAU1AP, SIL1, DDR1, TRIM33, PLEKHH1, ERP27, FERMT2, CBLB, GPATCH2, EXOC3, NVL, ETV4, TMEM117, FRAS1, ZC3H11A, MRPL4, FBH1, TSFM, UNC45A, S100A4, MOCS2, SH3BGR, MPDZ, KLHL5, VSIG1, TNFRSF11A, CHDH, PIN4, SULT1A1, USP30, ZNF222, POLR1A, USP40, PI4K2A, TMEM44, SLC25A16, TNKS2, ZNF286A, CALM3, SMURF2, CNNM4, PANK1, EZR, WDR37, FBLN1, SPATA17, GPATCH4, PANX2, PPP1R13B, ZNF2, LIPE, BCOR, SLFN13, GLUL, SP6, ELAVL1, KIF5B, THNSL1, ZFP91, POLH, PLEKHA8, ADGRL3, CDC50A, SPC24, TBX3, SLC39A8, PCDH7, DNAJB12, ARHGAP9, OXCT1, ALG10, A1BG, XK, PARP11, DCAF1, SCAND3, CREB3L2, SENP6, RBL1, HIF1AN, KLHL42, CLYBL, VGLL4, TMEM25, TOX4, TMPO, VASH1, TOM1L2, BRSK2, KLHL14, SULT2B1, DHX34, PFDN4, PLCB4, MLEC, ZC3H10, EPHB2, GSTA1, ADCK1, ALG13, ATF7IP2, RUNX1, RASA4, COL2A1, DCAKD, RGS16, CYP4V2, PGGT1B, CTSB, ESRRG, PALS1, ABCG1, TOR2A, CLN5

Column: 1471-2164-10-311-S3.xls-Sheet1-Unnamed_2
Caption: Extracted RNA samples were then subjected to microarray analysis. To identify those transcripts that p**3**  Additional file 3Supplemental Table 3. Genes Downregulated >1.5 Fold in the cytoplasm in the presence of p30  Click here for file
Genes (705): EPC1, ATP6V1D, SMC5, GSE1, GPR137, CDC14C, HBP1, CDK6, RABEP1, UBTD2, ATF7IP, PECR, ATAD1, TMEM107, EPHA7, RFFL, WNK1, RC3H2, ZNF37A, ELOVL5, NCK1, EPSTI1, ACSS1, USP31, SPTBN5, IL6ST, HDAC7, PPM1A, OXR1, GLB1L3, XIAP, ATG14, IDE, SSBP2, F11R, LMTK2, ZNF710, MYL4, CCDC32, BICD2, RNASE4, GM2A, CBLL1, CLPTM1, AK3, COG3, AFF4, KIFBP, TPP2, RBBP5, IPO9, ECE2, CYP39A1, PPA2, RAP1GAP, PCDHGA2, QKI, NOCT, GNA11, SPIN3, CBX5, EXD2, CYP3A5, ADGRL3, DNAAF5, GLCCI1, SHMT1, ODAD2, TAF1, CEBPZ, PRIM2, ATL2, ABCC4, CALU, SYCP2L, KIF22, SATL1, DHX9, ZNF512, RCL1, TFDP2, HNRNPH1, KLHL5, TTC19, ZNF704, MCM7, EXOSC3, NR1H3, JADE1, SENP1, TMLHE, TTF1, SLC35B3, ANKMY2, HSP90AB1, FANCD2, PPFIA1, PCDH20, RASL11A, SNX13, TRABD, PHF20L1, AVL9, THUMPD3, CDH1, SLC25A15, SULT1A1, KLK8, TOMM22, PRPH, XRN2, ARFIP1, FLNB, RAB28, MCC, NSMCE3, RAD50, CDC73, SLC35D2, UGGT2, MAVS, AMPD3, HMGB3, HNRNPDL, PKNOX1, PPP4R4, DLG1, GDI2, BTN2A1, MPI, TM6SF1, IGSF10, PI16, SF3B1, XPNPEP3, ZCCHC7, GSTZ1, DISP1, IL1RAP, DLST, PLPP5, ITFG1, CDC37L1, CCNE2, KIF2C, USP28, BTBD8, PCK2, EIF3A, MAP2K5, EXOSC1, CFLAR, ZNF608, CDC42SE1, LDHC, ENTPD6, SSH1, DOCK11, CASK, TCTN3, GTF2A1, SIPA1L1, SEZ6L2, CDC27, CLIP4, CAMK2D, HIC2, PTBP2, DDI2, ARFGEF1, DDX17, ZBTB24, NDUFC1, NRP2, MIEF2, CCDC121, TCF4, APLP1, ACLY, ZZZ3, USP10, BABAM2, SLC25A17, ZC3H13, HAUS6, IQGAP1, ADCYAP1R1, NEMP1, RPS14, KDM5C, NCOA1, ATG7, CLMN, TLK1, ZNF277, AKT3, GOLGA3, SUN2, RBMS1, ZNF367, ABCG1, SLC33A2, KPNA4, ZW10, GLIPR1L1, FNDC3A, L3MBTL1, PRKD3, SETX, LPXN, EFNB3, INTS6, NUP133, TSPYL1, FREM2, DYNC2H1, PTPN11, DHX36, SYNJ1, CYSLTR1, RBMX, FOXP1, YTHDC1, VPS41, SH3GLB2, ZDHHC4, DCUN1D2, UNC45A, MPHOSPH8, AASS, RSF1, PML, LTBP3, RPL7L1, MYLK, ACTR3, ALDH6A1, CTDSPL2, EDEM3, MBTPS1, ZNF793, SUPT6H, ZBTB10, ROCK1, MINDY2, NDUFB4, NFIB, THEM4, EPN1, UBXN4, LRRC58, BRWD1, TCAF1, PSEN1, ZNF777, TPD52L1, STX16, MMAB, ATAD3B, H2AJ, GON4L, RBM5, ARL5A, LRP2, FBXW2, CIRBP, MDM4, PCNX2, ANKRD37, AGGF1, NNT, CTNNBIP1, ZNRF3, UPF1, FANCB, ZNF607, TRAF3, DRC8, GLE1, CD53, PRPF40A, BRD4, ARID4A, USH1C, ERRFI1, CHN2, SETDB2, RAPH1, METTL9, GYG2, DLGAP4, PIK3R3, ATRX, MRPS25, TENT5C, FN1, THOC2, MCM10, MCPH1, WDR54, FAM13A, PELI1, PAPOLA, NR4A1, CHST11, TRO, TMEM67, TMEM47, SMYD2, MELTF, PCMTD1, ZNF397, GPC6, FNIP1, MYO1E, ANK1, ZNF675, ITPKB, SPECC1, PCSK6, CELF2, LUC7L, FANCC, RPE, ZC3HAV1, DOCK1, IFT70A, OSBPL1A, SOX18, AKAP8L, DPH5, ASCC1, SETD2, KIAA1328, KYAT3, DKK3, DNAJB2, ZNF227, PDE8A, ZFAND6, FOXK2, ZNF532, ZNF93, REC8, CCDC88A, DENND2C, LSM2, AUTS2, LLGL2, PTGR3, CCL27, CDK12, ABCA1, BMPR2, PI4KB, FYRD1, MBNL1, NFATC2IP, OSBPL5, SLC25A4, WSB1, TAL1, GJC1, FXYD3, TRRAP, ZMYM2, PHF3, TMEM143, AIP, G2E3, SLC37A3, TNKS2, NAMPT, SMARCC1, TCEAL7, ASMTL, ABHD5, HNRNPUL2, RBM25, ATF7, FGFR1OP2, RARS2, NEDD4, ASPH, MACF1, MTF1, SLC60A2, SLC7A8, TTC12, CD47, SLC66A1, ULK1, CLASP1, DPH1, EWSR1, TTC5, APC, CA8, PIK3C2A, WTAP, LRRC28, LONRF1, APBB2, PCGF3, HMGCS1, KMT2C, CCNJ, DCAF5, RAB3GAP2, PNN, CFI, TFIP11, DCAF10, GART, SBSPON, SP140, TMTC1, TRMT10A, CDYL, XTBD1, NF1, PUS7L, TPM3, CTSO, PER2, NDUFV2, SENP7, RBM15, ADGRG2, MIER1, NAPEPLD, NOL3, SLC49A4, STK38, SPTLC1, DISC1, VCAN, CADM1, GINS4, RHOXF1, PRUNE1, UTP18, CCS, GFM1, HOOK3, EIF4E2, HMGN5, MRPS12, RIT1, PDCD10, PAQR7, NXNL2, HDLBP, ARID2, RGP1, USP47, TLK2, PTPN3, CEP85, KLHDC4, BCL11A, CHD7, KMT5B, TRPS1, P4HA2, LEPR, CENPA, DPY19L1, SPATA18, TPM4, MSH6, CRYZL1, SPINK2, KLHL6, AGBL5, HSP90B1, ZKSCAN3, ZNF75D, CEP350, MAP3K7, ACO2, TOX4, FNDC3B, CCPG1, CEP295, MED12, RAB30, LYSMD1, MNS1, VPS26B, WDR4, PXDN, TSPAN14, PPM1L, NOP56, LARP1B, WDR33, HIBADH, TMT1A, PFDN6, AP1S1, TESK2, PIAS2, ALPL, UCK1, RNF38, RAB11FIP4, SLC27A5, ARL4C, CEP164, FGFR2, SMARCA2, MYO9B, ATP9A, SETD5, TIMP3, DDX59, BRCA1, SEL1L, COL7A1, TM2D1, LNPEP, PICALM, TRAPPC10, SMPD4, FLYWCH1, TMEM168, TRIM38, RIN2, FZD3, CTDP1, HOXA2, REXO2, HERC3, LARGE2, DAPP1, PGAP1, NCALD, VPS4A, ATP6V0D2, ZKSCAN4, MPHOSPH9, CSRP1, EIF3B, WAPL, BLTP2, TRIM11, CTXN1, SPTLC2, FOXA1, LRFN1, MED6, PRDX3, ARIH2, HADHA, SLC7A2, NCOA3, FIP1L1, SNX8, ZNF711, DOCK6, HDAC3, ORAI2, ZFAT, MIER3, ACOX3, ACBD3, RAB15, DENND4C, CAND1, MANBA, NASP, TMEM53, RANBP2, SPAG17, TFCP2L1, PGM3, DMD, ARL17A, HHEX, LPL, ASB6, TTLL5, CYP4V2, DNAJB5, LAMB1, PLSCR1, REPS2, PSAT1, CD84, EIF5B, PDS5B, GNAS, STIM2, COPA, RERE, FXR1, RC3H1, PATZ1, GPRASP1, TATDN3, PLPP1, BIRC5, GPR34, IRF4, H3-7, CDS1, HDDC2, FBXL4, GSTO2, ADGRG6, YIPF5, LRRC37A2, CCDC82, HELQ, CLPTM1L, GPRIN1, IFNAR1, VAV1, GPM6B, ARHGEF4, PLAC1, STT3B, SAMHD1, RNF146, CEP44, NCOA2, TRIM66, CLN6, RIMKLB, MYO5A, ZNF32, C1GALT1, BCR, SBF2, YTHDF3, SH3BGRL, AURKAIP1, HSF1, TMEM156, ABI2, MAOA, CCNT2, CREB3L2, ZNF337, DTNA, PPTC7, BICRA, CRACD, MTBP, GIGYF2, MED9, HELZ, UBE2Z, BBX, PRAG1, NBEAL2, ME2, RGL1, ATP5PB, PRKDC, ACACB, NEK3, SETD4, SLC8A1, PCDHGA12, EDA, LRP12, RIF1, HINT1, RBM18, MAN1A1, ADCY1, CACNA2D2, DGKE, PPIG, METTL2B, CKAP2, ALDH1A3, CCDC18, NUDCD2, INPP5B, METAP2, IQCE, NADK, FAM107B, CCDC122, RBM41, PXYLP1, ATP6V1A, PACS2, DIS3, MAPK10, RANBP9, MFHAS1, SKI, TFCP2, HEATR6, KIF3A, FGF7, TFDP1, FOXD2, WAC, IDS, TMEM129

Column: 1471-2164-10-311-S2.xls-Sheet1-Unnamed_2
Caption: to samples transduced with the pHR'CMV lentivirus alone. Those probes exhibiting greater than a **2**  Additional file 2Supplemental Table 2. Genes upregulated >1.5 Fold in Total RNA in the presence of p30  Click here for file
Genes (444): PIK3R2, DUSP4, DUS4L, DUSP6, DBR1, ZNF638, KRAS, PLEKHG2, TESPA1, ZNF548, GM2A, CCDC88C, SFXN1, MCAM, SASS6, ELOVL5, FECH, ZNF112, HLA-G, CEP70, FANCD2, ADCY7, SYT11, PGAM5, XYLB, GPRASP3, SUPT5H, GALNT12, PIGB, ZEB1, CCDC121, HDAC7, AURKAIP1, FOXN3, PRPF31, KIF26A, WNK1, GPC6, LUC7L2, FGFR1OP2, CRISP2, ZNF175, LOXL4, BAHCC1, ARMC9, COPA, SEC24D, PRICKLE1, TMEFF2, SLC25A21, RTN4RL1, INPP5F, CLCC1, BCL3, SKIL, ZNF628, CD2BP2, ABHD6, ADAM9, WDHD1, PARVG, PPARG, NNT, PGBD3, DTNA, OTUD5, UBASH3B, ZDHHC24, VANGL1, CEP350, SETD3, EPSTI1, CNNM1, YY1AP1, ZNF740, P2RY10, PARVB, FBRS, ABCA1, GNPDA2, ISYNA1, GLDN, SSU72, GDF11, GATAD2B, ATXN2, SV2A, LDAF1, PRICKLE2, SLC29A3, UGCG, CCDC69, BTD, KLF5, AKT3, TMPO, CCNI, SLC30A5, FAM168A, CCT4, RPS10, CCDC82, GREB1, MYNN, RBM39, HSPD1, MYO1F, CROT, ZNF823, TGFA, DSG2, PLEKHA5, HS2ST1, AGGF1, INPP5J, ZNF519, MBD1, ATXN7L3, LRPPRC, IVD, SLC71A1, ZBTB43, SPINK2, GATC, XTBD1, TMX3, DOK5, AGBL5, LOC389831, STK11, DAPP1, MZF1, SCAMP1, DCAF5, CDC27, TAL1, NUB1, TP73, ZNF467, SSH3, HYCC2, ESD, HNRNPM, LNX2, ORC5, MR1, EMD, PDLIM5, NUBPL, HERPUD2, CD164, ATP6V1H, RNF130, PDS5A, PRKAR2A, LRRCC1, PPFIA1, NR2F1, BBC3, COX11, FOXC2, FCF1, WDR45, TMEM53, LSM11, RGS20, MXRA7, MRPS25, HSP90B1, FPGT, SEMA4G, SSH2, PSD4, MYSM1, CELSR2, PIK3CA, ARRB2, CFAP97, FLT1, RPL10, TMOD1, PDP2, FZD3, NECAB2, MYLK, USP37, ZMYM5, BCL10, SNN, ARHGAP26, SLC25A53, RANBP2, ZNF26, CNOT3, YIPF1, SLC12A6, POLR2D, LARP1B, SEC22B, GPRC5A, CCDC74A, ABCB7, ABCC4, GLIS3, PLPP3, AP3S2, TRMT10A, GINS4, PSTPIP2, SLC44A2, HERC3, CLCN5, ERLIN1, ELP2, CCDC74B, RARA, GTF2H2, KIF2A, CC2D1A, CD7, HERC4, NIN, TOLLIP, CEP295, HEATR1, PUS7L, HIP1, ARL15, TARS2, TMCC3, ZNF430, ERAP2, TFAM, RABEP1, ZNF680, CYP3A5, STRN4, MINDY1, SLC25A15, PDE5A, MREG, DNM3, UBE3C, COL2A1, TMEM74, GCDH, MINDY2, EPHA5, TNFRSF9, USP6NL, RLN1, SBF2, SLC41A3, VHL, POLR3C, HMOX1, NDRG3, FNIP1, SOAT1, PPARA, LEF1, RC3H1, LIN7A, LARP4, NCDN, SPIDR, SLC25A37, PSMB2, CEP43, ZBTB7A, WWC2, SUPT7L, LAMP1, TAF1B, ZNF32, NXPE3, KIT, IL13RA1, NID1, HILPDA, CHRNA3, NAV1, GFUS, INSR, SELENOP, QTMAN, CEP97, POLR3D, PLEKHA8, TEAD3, NDC1, CDKL5, GPR61, API5, ZFY, ARMC6, HDAC8, FGFR1, NLN, VCPIP1, PDLIM4, DMC1, DCAF1, SUGP2, VAMP2, ATAD5, COX5A, CCDC127, RBM3, LIN54, ZFX, PATL1, CNTN1, PIDD1, TRIM5, ALS2, MAP3K3, CUL2, STAP1, SYN2, PHF6, TIFA, SERP1, SMPDL3A, LIMK2, SNCA, CCDC66, EFEMP1, LNPK, XYLT2, SSBP3, RECK, SDCCAG8, ZNF652, RNF19A, ANKRD17, CLIC5, ADA, ATP6V0D2, AGTR1, NUDT6, MGAT4A, WNT5A, RHOQ, PIAS2, SLA, ELOVL2, PHKA1, TNK1, UPB1, ZKSCAN1, ADAMTS1, DNAJC2, FOXD2, PSEN2, YRDC, ZNF107, SLC2A13, GLS, FAM53B, INTS4, PCGF3, ATP2C1, RGS1, THSD4, NSD3, HABP4, BACH2, DCAF13, NLE1, GLRX3, SFT2D1, IRS1, TFIP11, MTHFSD, CLEC2D, TUBG2, MATR3, DBNL, ARF3, PDK3, SIDT1, SORBS1, ZNF397, RTN2, RRP1, CCR7, ZFYVE21, SGCB, SPRY1, GGT1, CTSO, SIX1, MAPK1, ZFYVE16, SAFB, GRK3, SLC50A1, KDM2A, RMND5B, PLEKHM2, DRC8, FKBP14, ZNF521, PRR14, EPC1, CYGB, PKNOX1, ABRAXAS1, CDK13, TYK2, RPS6KA2, PPM1L, MAGEF1, MAOA, ZNF197, DIP2A, ACAA1, OCIAD1, SMG1, SPATS2, TPI1, LARGE2, EIF2A, MYO1E, AKAP14, NDST1, PEPD, DBNDD2, KHSRP, CDC20B, KCNAB2, CNOT4, TMT1A, HOOK3, SLC60A2, LAMA4, MED18, GOSR2, ST7, ANP32A, RPL35, ZNF92, PRKACA

Column: 1471-2164-10-311-S4.xls-Sheet1-Unnamed_2
Caption: of more than 2.5 fold in the cytoplasm in the presence of p30 (Table **4**)  Additional file 4Supplemental Table 4. Genes Upregulated >1.5 Fold in the cytoplasm in the presence of p30  Click here for file
Genes (779): RBM6, TNC, HACE1, PGAP1, ADAMTS9, RAB7A, ZBTB6, CDC14B, OSGEPL1, RGS16, LEPR, SIPA1, HOXA7, RGS1, LOC389831, HOMER2, NLN, PGBD1, PELO, TNFRSF21, GPC6, ULK2, RAB3GAP2, PDE3B, PI4KB, MAP9, TMF1, OTULINL, RORA, KLC1, ACSL6, MC1R, SPATA2L, UBE2D3, POC1B, MBNL2, PLAT, ZBTB7A, MRPL19, CAPN7, TMEM50B, LRRC20, SLC67A1, DTNBP1, TUSC3, DPH7, TNFAIP3, CD58, KRIT1, CYB561, BACH2, SOX13, C1GALT1, SPOPL, CRLS1, WDR45, DNAJC7, TMEM107, JADE1, PICALM, PLK2, ELOB, XPO1, CYGB, NFRKB, SEPSECS, ANKRD13C, RFX2, ARPC5L, IP6K1, LZIC, MYO1G, SEMA4B, GTF3C2, LYST, AKAP10, SLC30A9, NDE1, RSF1, NXPE3, ZMYM6, SERPINB9, ZMYM2, GTPBP6, HNRNPM, PECAM1, SAXO6, CDC73, ACTG2, TK2, PPP1R21, CDKN1A, SOWAHC, SP2, PMF1, ZNF383, FZD8, SNAP29, IDI1, FLYWCH1, IQCE, CCDC74A, COX20, CBR1, LMF2, ACYP2, UNC5CL, TMEFF2, PNO1, FARSB, SOAT1, WDFY3, TOR1AIP1, RPUSD1, INO80, TRIM73, MYCL, ASB7, WDR91, ACTN4, PCLO, EFR3A, TRAT1, RNMT, ETS2, PKD2, RSBN1L, ZNF658, CABLES1, PPP1R13B, TRNT1, RAB11FIP1, AGBL3, SH3BGRL3, NOL6, GNG11, ZNF14, TMEM120B, OSBPL10, IFIH1, NAA50, ARMC8, CCNY, ARRB1, SYNJ2BP, EID3, CHDH, DDX51, MAPK8, ZNF382, ARL3, NR1D2, SPON1, YIPF5, BRCA2, UGGT2, MSTO1, KCTD9, CNTNAP2, MMRN2, ZBTB43, APEX2, RNF170, PIP4K2B, RBM15, PDK3, RPRD1A, RAD51D, SGSM3, PCBP2, TTBK2, PRKCH, GGCX, USP53, HNRNPD, CCDC9, SSBP3, AGRN, ZNF654, LAMA5, RABL2B, SMU1, TDRD3, HPSE, H3C12, SHPRH, RABEP1, SSTR2, TSLIG3A, CLCN5, PIK3C2A, ARMCX3, KIAA2013, PLPP3, LRCH3, GNG4, BTBD8, CLDN20, RNF145, LRRC8D, HNRNPA1, GRIPAP1, FNTB, MICALL1, LRPPRC, TEP1, ZNF436, MTMR6, HYI, PTPRS, MDFIC, ELMO1, CD69, CBX3, WIPF1, ARRDC3, CBLL1, PTPDC1, MON2, CLCC1, CHST2, PTPN22, SAMHD1, DMTF1, ARRDC1, PPHLN1, ATP2A1, DCUN1D1, ESF1, RAD52, FZR1, ILF3, NPHP4, RDH13, GNG2, SYBU, LAIR2, MRC2, BOLA2, SAMD9L, DDHD1, TXNDC15, SSH3, MTRR, KIF9, XTBD1, SDHC, BGLAP, ATXN7, FOXK2, PLEKHG1, PCMTD1, SENP6, RBM12B, RELL2, GAD1, HINT3, TYK2, PDE5A, TRIM22, LRP12, FBXW12, PRKRA, SRSF4, PRRG4, ANKRD18A, COG8, LIMD1, RIT1, SASS6, ITGAV, CFAP97, TENT2, TRIM13, INTS6L, PPM1A, ATL2, PSPH, GLI2, SALL3, NACA, ARGLU1, RAD54B, BMPR1A, NRDC, CEP43, SMC5, THOC2, ZFR, GLIPR1, PPFIBP1, GTF2H2, TP53INP1, TENT5A, RAB30, TIA1, COPS8, POLI, CRAT, MYEF2, ARFGAP3, RNFT2, PGM2L1, SLAIN1, CDK14, DBF4B, ZNF17, AGTPBP1, FOXN3, NHLRC2, IL16, ZNF302, DOK4, ANKLE2, ETNK2, XIAP, ATP9B, ATP6V1G2, STK4, PXK, SRD5A3, PIN4, BAD, GPR171, MICAL1, PAX6, GOPC, ITM2B, AGPAT5, PGM2, PRICKLE1, YWHAZ, ITGA2, TRIM26, MED28, MPV17L2, CALM3, SMAP1, PTK7, KLHL42, SLC10A7, POGZ, ALAS2, TMEM100, EIF4G3, HOXC13, DNM3, YRDC, USP54, CDCA7, CAND1, SNX11, TESK1, TMEM79, VPS13A, CYRIB, FBXO46, RPL37A, GSPT2, CDK13, THOC3, GUCA1B, RUFY3, BTN3A3, GOSR2, TMEM165, DKK3, ADAM23, FAM111A, SP100, POP4, SLC4A11, ATXN2L, LRCH4, KMT2A, FBXW5, ZNG1A, GPATCH2, H2AJ, GBP1, FUBP1, UBE3C, TMEM141, TUT4, SCML1, KLHL20, RAB18, SCFD1, CCDC14, VPS8, TRIM8, ISG15, KLHL5, PKP4, IARS1, MTMR12, ECHDC1, ZXDC, WDR53, UBE2D2, TRIB2, SLC29A1, MAN1C1, DDX6, CAPRIN1, ANKRD10, DDR1, ZZEF1, TMEM192, GNPTG, DNAJA2, PPP3CA, ZNF655, NR2C1, SLC31A1, EHHADH, ABCA1, TPI1, CMTM7, MYLIP, TEAD2, CHIC2, UFM1, PRPF38B, H3-3B, FAM76B, ATP6V0E1, ZNF26, PPP1R9B, RHBDD3, RPL35, PTPA, CSAD, SPIN4, FGFR1, TNFRSF1B, KPNA3, MCPH1, CEP97, CD79B, RBM41, ZFP30, PIAS2, CASD1, FGFR1OP2, TLE4, BIVM, FBXL14, JADE2, ACACB, DTX3L, TRAK2, CLN5, SUMO2, DTWD1, BCORL1, TGFA, EZH2, SPTBN1, RGL2, MPZL2, KLHL27, WAS, AP1S2, KMT5A, BRWD1, CUL5, HMOX2, GMPS, ZNF260, TTN, ABI1, SLC60A2, ARHGAP42, APBB1IP, TRMT10B, CDT1, RCBTB2, NOL7, PTCD2, SATL1, MARK3, IRAK2, ZNF320, DPYD, ANKRD6, PRF1, LINS1, ENDOD1, TEX9, P2RY10, HSPH1, TRAM1, ANAPC7, SND1, ATOSA, NFATC2IP, GFI1, ZSCAN25, EPOR, NPTX2, MDM2, PDCD5, FANCA, CAMTA2, DPYSL5, MZF1, CEP170B, SMURF2, UBE2H, PNPLA3, KDM6B, SEC62, RBBP6, WRAP53, VPS53, KHDRBS3, MAGEF1, CNNM2, ZKSCAN5, EIF3J, NPL, WTAP, PAQR4, ATN1, RAPH1, STAT5B, CROT, LDLRAP1, HERC4, LCP1, RPGRIP1L, SLC25A28, RPS4X, CHKA, MBNL1, ATG10, CEP164, UBE2B, MAP4K1, PDE4B, SEMA4D, CHTF18, MAGEH1, ZNF404, UBE2O, FKBP15, BUB1, PLEKHA3, SNCA, DNAJB9, KATNIP, ALG13, ENO3, FICD, ZC3H12C, LCP2, BARD1, DNAJC5, ALOX5, MDH2, CD8B, ZNF101, CD164, CRLF3, BCOR, TXNDC5, NABP1, SLC22A3, ARID4B, EPB41, CCDC97, SORBS3, UROD, ZNF569, TMCO6, SCN11A, GLS, MRPL43, PMS1, GOLGA3, SACK1H, IL17RB, TRAPPC3, YTHDC2, IKZF4, CPSF6, PYHIN1, CDKL1, ARIH2, MRPL30, NIPAL3, SNN, FOXF1, EPB41L2, HSPD1, ETNK1, METTL21A, TMEM200A, HABP4, USP38, CLEC16A, ATP5MC3, TMEM129, ITPKB, RHOT2, LSP1, ETV5, UEVLD, IL24, AGAP4, SF1, FBXO22, PTGER4, ZFP36L1, KMT2E, ABHD12, MFAP3L, GDF15, F2R, FUS, CDK3, ZNF354A, MFNG, SRSF11, SNRPA1, ZNF431, RPS6KA3, SLC25A36, BCL10, SLC41A2, LY96, GPALPP1, RTN3, BRD4, FYCO1, CDV3, IREB2, CYB5D2, CRIP1, SLC30A7, INPP4B, PCNX2, TAGLN, ARIH1, BRPF3, PITPNB, ADAT3, USP24, AMOTL2, PCDH9, KLRK1, USP13, YARS1, BLTP3B, RABL2A, ABCA7, ZNF292, RGS5, GOLGA4, ST3GAL6, AGO4, MED16, RTN1, RBM11, KYAT3, MAPRE2, AP4S1, MEF2A, ZNF160, B3GAT2, CSRNP2, SPCS1, SHROOM3, PIK3C3, AKAP13, RALGAPA1, KRABD4, PUM2, CRBN, UBE2E2, ZCCHC7, ZDHHC20, GZMB, LYRM7, EXOC6, TSC22D4, LRRC8C, SGPP1, UBALD2, U2AF1, HYCC2, NDUFS8, INCENP, CINP, ZFHX3, ZNF296, GSR, GPRC5A, PAG1, PDE4DIP, CEP95, JMJD1C, ZNF112, ZNF83, CCNL1, ZNF493, CCAR1, LARP7, CWC25, IRS1, UBR1, PDE4D, RPS3A, CHPT1, WDR27, APC2, RALBP1, FRY, MDH1, PHF6, SDCCAG8, RHOQ, RNGTT, XPO4, RGS7, ZBTB3, CDC23, WNK2, ZNF280D, NMRAL1, DLG1, MSI2, IRF7, LYPLAL1, DLX5, MT-ND6, GRK3, ZDBF2, ZP3, IFT57, UBE2D1, PKN3, PANX1, PPARD, CDC42BPA, DYRK2, PTCD1, ASXL1, HNRNPU, ALDH1B1, PDK4, USP34, USP42, ZNF574, MFAP3, CSNK1A1, NDRG3, TMEM63B, APBB3, ATP23, SCARB2, PDE4C, CIP2A, CLMN, TAF15, ABCA2, SIRAL2, COX4I2, PBX2, EWSR1, KHDC1, TIMM10B, GATAD2A, ARRDC2, NCK1, SLC26A5, SIRT4, ANKRD17
